Paper: PMC4280711
Source: Rummagene, which extracts columns of genes from supplementary tables. Genes are given as human symbols even where the study used another organism, and not in the table's order.

Column: 12890_2014_Article_636.pdf-2-Gene
Genes (24): TLK2, GTF2H1, CEP350, FBXO8, USP38, PHF3, PTPN4, GABPA, GPD2, PHF10, CBLL1, TSSC4, NUP42, MINPP1, EIF3K, FPGT, PTGDR, RAB5A, SMN2, SP3, GYS1, RNF40, MEIS3, SNAPC3

Column: 12890_2014_Article_636.nxml--Gene_symbol
Caption: the initial relationship, 30 of the 181 genes achieve this level of significance (Table **2**)  List of 30 replicated emphysema genesTSSC4Esco1kiaa1704MINPP1FBXO8MORC2-AS1SMN2FPGTPHF10NUPL2CBLL1GYS1MEIS3RNF40PTPN4SNAPC3EIF3KTLK2SP3CEP350GABPAUSP38PHF3RAB5AGTF2H1GPD2
Genes (23): RNF40, SMN2, GTF2H1, TLK2, FBXO8, PHF10, GABPA, RAB5A, CEP350, NUP42, EIF3K, GPD2, MEIS3, FPGT, PHF3, MINPP1, CBLL1, TSSC4, USP38, PTPN4, GYS1, SP3, SNAPC3
